Paper: PMC5865764
Source: Rummagene, which extracts columns of genes from supplementary tables. Genes are given as human symbols even where the study used another organism, and not in the table's order.

Column: mmr-16-05-5871.nxml--A_Upregulated_genes
Caption: and so on, while significantly downregulated genes including TMEM30A, SNTB2, TMEM106B and so on (**Table II**)  Differentially expressed genes in PLCE1 siRNA-Treated esophageal squamous cell carcinoma cells, compared with control cellsGene symbolTNRC6AIFI16HSPA5CXCR4SOD2JUNDUSP6FNDC3AGDF15SAMD9HIF1AZC3HAV1IFITM1PLSCR1ADRB2CDKN1ASPINK1CLEC2BPMAIP1ZC3H12CFGF2SIPA1L2FICDRSPO3ANGPTL4SAMHD1PPP1R15AB3GNT5FNDC3BUSP18RND3ELL2JAG1MCL1TLR4DRAM1OAS1OTUD1GFPT1OSMRGADD45AETV4PLAURIRF9DUSP4SERPINE1KRT34SLC6A6HERPUD1SEPP1NEURL1BMOBKL2BLOXL1SUV39H1CHST13PSKH1TMEM106BZNF362BMP8BSGOL2FAM47ECBX5RNF34AMY1AEXD3PABPC4L
Genes (53): ALPI, AMIGO2, ATF3, BIRC3, CCNF, CDC50A, CLDN1, CPA4, CREBRF, CXCL2, CXCL8, DAZAP1, DDIT3, DPH3, DUSP5, FAM107B, FOS, FOSL1, GABBR1, GDF15, GNA11, HIVEP2, HNRNPU, HSPA5, IER3, IFI27, IFI6, IFIT1, IFIT2, IFIT3, IGSF8, IL6, IRAK2, IRF9, ISG15, ISG20, MIS18A, MTURN, NCOR2, OASL, PLSCR1, PTGS2, RHEBL1, RIGI, RND3, SAMD9L, SERPINE2, SNTB2, SOD2, STC2, STYX, TNFAIP3, TNFRSF21

Column: mmr-16-05-5871.nxml--Unnamed_2
Genes (58): ABCD3, ADM, BIRC3, CAV1, CBX5, CDKN1A, CLDN1, CLIC3, CXCR4, DNAJB9, DUSP6, F3, FCMR, FGF2, FNDC3A, FOSL1, GNA11, HELZ2, HERC5, HSPA5, ICAM1, IFITM1, IGIP, IRF1, IRF7, ITGA2, JUN, LMO1, MAFF, MOB3B, MXD3, NFKBIZ, NT5E, OAS1, OAS2, PARP9, PHLDA1, PLAAT2, PLSCR1, PMAIP1, PTGER4, RELB, SAMD11, SAMHD1, SAT1, SERPINE2, SORBS2, SREK1IP1, STAT1, STC2, STX11, SUV39H1, TMT1A, TRIQK, VEGFC, VEPH1, ZC3H12C, ZFP36

Column: mmr-16-05-5871.nxml--Unnamed_4
Genes (66): ADRB2, AMY1A, ANGPTL4, B3GNT5, BMP8B, CBX5, CDKN1A, CHST13, CLEC2B, CXCR4, DRAM1, DUSP4, DUSP6, ELL2, ETV4, EXD3, FAM47E, FGF2, FICD, FNDC3A, FNDC3B, GADD45A, GDF15, GFPT1, HERPUD1, HIF1A, HSPA5, IFI16, IFITM1, IRF9, JAG1, JUN, KRT34, LOXL1, MCL1, MOB3B, NEURL1B, OAS1, OSMR, OTUD1, PABPC4L, PLAUR, PLSCR1, PMAIP1, PPP1R15A, PSKH1, RND3, RNF34, RSPO3, SAMD9, SAMHD1, SELENOP, SERPINE1, SGO2, SIPA1L2, SLC6A6, SOD2, SPINK1, SUV39H1, TLR4, TMEM106B, TNRC6A, USP18, ZC3H12C, ZC3HAV1, ZNF362
